Paper: PMC11873671
Gene lists read by software from the paper's tables and supplementary files (Rummagene). Names were converted to human gene symbols, whatever the organism studied; row order is not kept.

Column: JMV-97-e70275.nxml-Table_2-Gene_symbol
Genes (10): ACOT9 ALG14 ANTKMT ATP2A1 FA2H LAMA2 PDF PTCD3 RARS2 SDHAF3

Column: JMV-97-e70275-s002.docx-0-Gene_symbol
Genes (66): ACAA2 ACACB ACAD11 ACAT1 ACO2 ACSF2 ACTN3 AK4 ALDH3A2 ALDH6A1 ANTKMT ARMC10 ATPSCKMT BIN1 CA5B COQ7 DCXR DHODH DMGDH DNM1L EHHADH ELAC2 FASTKD5 FBN2 FECH FLNC FPGS FTMT GAA GLYCTK KARS1 KLHL40 LIG3 LIPT1 METTL8 MIPEP MMADHC MOCS1 MSRB2 MSRB3 MTCH2 MTFR1L MTO1 MUSK MYH2 MYH3 NARS2 NIPSNAP3A NRDC NUBPL NUDT19 OMA1 OXSM PCK2 PITRM1 POLG POMGNT2 PTCD3 PYGM QDPR RYR1 SCP2 SIRT5 SLC25A48 TIMM21 UCP3

Column: JMV-97-e70275-s002.docx-2-Protein
Genes (15): ACAA2 ACAT1 ACO2 ACOT9 ALDH6A1 BIN1 DNM1L FECH GAA KARS1 NIPSNAP3B NRDC PCK2 PITRM1 SCP2

Column: JMV-97-e70275-s003.xlsx-Supplementary_Proteome-Unnamed_1
Genes (2037): AAAS AARS1 AASDHPPT ABCD3 ABCE1 ABCF1 ABHD14B ABRACL ABRAXAS2 ACAA2 ACAD8 ACADM ACADVL ACAP2 ACAT1 ACAT2 ACIN1 ACLY ACO2 ACOT13 ACOT9 ACP1 ACSL4 ACSL5 ACSS1 ACSS2 ACTB ACTC1 ACTL6A ACTN1 ACTN4 ACTR1A ACTR2 ACTR3 ACYP2 ADA ADA2 ADAM10 ADAR ADCY6 ADD1 ADD3 ADH5 ADISSP ADK ADNP ADPGK ADSS2 AGFG1 AGK AGO1 AGPS AGTRAP AHCTF1 AHCY AHNAK AHSA1 AIF1 AIFM1 AIMP1 AIMP2 AK2 AK3 AKAP13 AKAP19 AKR1A1 AKR1B1 AKR7A2 ALAD ALB ALDH16A1 ALDH1A1 ALDH2 ALDH3A2 ALDH6A1 ALDH9A1 ALDOA ALDOC ALOX12 ALOX5 ALOX5AP ALYREF AMBP AMPD2 ANKHD1 ANKRD44 ANO6 ANP32A ANP32B ANP32E ANPEP ANXA1 ANXA11 ANXA2 ANXA3 ANXA4 ANXA5 ANXA6 ANXA7 AP1B1 AP1G1 AP1G2 AP1M1 AP1S2 AP2A1 AP2A2 AP2B1 AP2M1 AP3B1 AP3D1 APAF1 APBB1IP APEH APEX1 API5 APIP APMAP APOBEC3C APOBEC3G APOBR APOL3 APRT ARAF ARAP1 ARCN1 ARF1 ARF4 ARF5 ARF6 ARFGAP2 ARFGEF1 ARFGEF2 ARGLU1 ARHGAP1 ARHGAP17 ARHGAP18 ARHGAP25 ARHGAP30 ARHGAP4 ARHGAP45 ARHGAP9 ARHGDIA ARHGDIB ARHGEF1 ARHGEF2 ARHGEF6 ARHGEF7 ARID1A ARIH1 ARL3 ARL6IP5 ARL8A ARMC1 ARPC1B ARPC2 ARPC3 ARPC4 ARPC5 ARRB1 ARRB2 ASAH1 ASL ASRGL1 ATAD3A ATG3 ATIC ATL3 ATM ATP1A1 ATP2A2 ATP2A3 ATP5F1A ATP5F1B ATP5F1C ATP5IF1 ATP5ME ATP5MF ATP5MG ATP5PB ATP5PD ATP5PF ATP5PO ATP6V0D1 ATP6V1A ATP6V1B2 ATP6V1C1 ATP6V1E1 ATP6V1G1 ATP8A1 ATXN10 B2M BABAM2 BACC1 BAG5 BAG6 BANF1 BASP1 BAX BAZ1B BCAP31 BCAS2 BCAT2 BCKDHA BCL10 BCLAF1 BICD2 BIN1 BIN2 BLMH BLOC1S6 BLTP3B BLVRA BLVRB BOD1L1 BOLA2B BRD4 BRI3BP BRIX1 BRK1 BROX BST1 BTK BUB3 BZW1 C1QBP CA2 CAB39 CACYBP CALD1 CALM3 CALR CALU CAND1 CANX CAP1 CAPG CAPN1 CAPN2 CAPNS1 CAPZA1 CAPZA2 CAPZB CARS1 CASP1 CASP3 CAST CAT CAVIN2 CBFB CBR1 CBX3 CBX5 CCAR1 CCAR2 CCDC124 CCDC47 CCDC6 CCDC88B CCT2 CCT3 CCT4 CCT5 CCT6A CCT7 CCT8 CD14 CD226 CD247 CD2AP CD36 CD3E CD4 CD44 CD47 CD48 CD5 CD55 CD59 CD6 CD74 CD8A CD9 CD99 CDA CDC37 CDC42 CDC5L CDK11B CDK5RAP3 CDKN2AIP CDS2 CDV3 CELF2 CES1 CFL1 CHCHD3 CHD3 CHD4 CHID1 CHMP1A CHMP1B CHMP4B CHMP5 CHMP7 CIAO1 CIAO2A CIRBP CISD1 CISD2 CKAP4 CKAP5 CLC CLIC1 CLIC3 CLIC4 CLINT1 CLIP1 CLTA CLTB CLTC CLU CMAS CMPK1 CMTM5 CNBP CNDP2 CNN2 CNOT1 CNP CNPY2 CNPY3 CNST COASY COLGALT1 COMT COPA COPB1 COPB2 COPE COPG1 COPS2 COPS3 COPS4 COPS5 COPS6 COPZ1 COQ9 CORO1A CORO1B CORO1C CORO7 COTL1 COX20 COX4I1 COX5A COX5B COX6B1 COX7A2 COXFA4 CPNE1 CPNE3 CPPED1 CPSF2 CPSF4 CPSF6 CPSF7 CPT1A CPVL CR1 CRKL CRLF3 CROCC CRYZ CS CSE1L CSK CSNK2A1 CSNK2A2 CSRP1 CST3 CSTB CSTF3 CTBP1 CTBS CTDP1 CTSA CTSB CTSC CTSD CTSG CTSS CTSW CTSZ CTTN CUL3 CUL4B CUL5 CUTA CUTC CYB5R1 CYB5R3 CYB5R4 CYBB CYC1 CYCS CYFIP1 CYRIB CYTH1 CZIB DARS1 DAZAP1 DBI DBN1 DBNL DBR1 DCK DCPH1 DCPS DCTN1 DCTN2 DCTN3 DCTN4 DCTPP1 DDAH2 DDB1 DDI2 DDOST DDRGK1 DDT DDX1 DDX17 DDX18 DDX21 DDX23 DDX39A DDX39B DDX3X DDX46 DDX5 DDX6 DECR1 DEF6 DEK DENND3 DENR DERA DGKA DHRS7 DHX15 DHX29 DHX38 DHX9 DIABLO DIAPH1 DKC1 DLAT DLD DLGAP4 DLST DMTN DNAJA1 DNAJA2 DNAJA3 DNAJB1 DNAJB11 DNAJC13 DNAJC5 DNAJC8 DNAJC9 DNM1L DNM2 DNPEP DNPH1 DOCK10 DOCK11 DOCK2 DOCK8 DOK2 DPP3 DPP7 DPP9 DPY30 DPYD DPYSL2 DRG1 DSTN DTD1 DTNBP1 DTX3L DTYMK DUSP3 DUT DYNC1H1 DYNC1I2 DYNC1LI1 DYNLT1 DYSF ECH1 ECHDC1 ECHS1 ECI1 ECI2 ECPAS EDC4 EDF1 EEA1 EEF1A1 EEF1B2 EEF1D EEF1E1 EEF1G EEF2 EEFSEC EFHD2 EFTUD2 EHBP1L1 EHD1 EHD3 EHD4 EIF1 EIF2AK2 EIF2B1 EIF2S1 EIF2S2 EIF2S3 EIF3A EIF3B EIF3D EIF3E EIF3F EIF3G EIF3H EIF3I EIF3J EIF3K EIF3L EIF3M EIF4A1 EIF4A2 EIF4A3 EIF4B EIF4E EIF4G1 EIF4G2 EIF4H EIF5 EIF5A EIF5B EIF6 ELAVL1 ELMO1 ELOB EMILIN1 EML2 EML3 EML4 ENO1 ENO2 ENPP4 ENSA EPB41 EPHX2 EPPK1 EPRS1 EPS15 EPS15L1 ERAP1 ERAP2 ERC1 ERH ERLIN2 ERO1A ERP29 ERP44 ESAM ESD ESYT1 ESYT2 ETF1 ETFA ETFB EVL EWSR1 EXOC4 EXOC7 EXOC8 EXOSC7 EZR F11R F13A1 F5 FABP5 FADD FAM107B FAM114A2 FAM120A FARSB FASN FAU FBL FBP1 FCER1G FCN1 FDPS FDXR FECH FEN1 FERMT3 FES FGA FGB FGD3 FGG FGR FH FHL1 FHOD1 FIS1 FKBP1A FKBP2 FKBP3 FKBP5 FLII FLNA FLNB FLOT1 FLOT2 FMNL1 FN1 FN3KRP FNBP1 FTO FUBP1 FUS FYB1 G3BP1 G3BP2 G6PD GAA GAK GALM GALNT2 GALT GANAB GAPDH GAR1 GARS1 GART GBP1 GBP2 GCA GCDH GCLM GCN1 GDI1 GDI2 GET3 GET4 GFPT1 GFUS GGCT GGH GIMAP1 GIMAP4 GIMAP5 GIMAP7 GIMAP8 GLB1 GLG1 GLIPR2 GLO1 GLOD4 GLRX GLRX3 GLS GLUD1 GLYR1 GM2A GMEB1 GMFG GMIP GMPS GNA13 GNAI2 GNAI3 GNAQ GNAS GNB1 GNB2 GNB4 GNG2 GNLY GOLGB1 GON7 GOT1 GOT2 GP1BA GP1BB GP5 GP9 GPD2 GPI GPS1 GPSM3 GPX1 GPX4 GRAP2 GRB2 GRHPR GRIPAP1 GRK2 GRK6 GRN GSDMD GSN GSPT1 GSR GSS GSTK1 GSTM3 GSTO1 GSTP1 GSTZ1 GTF2I GUSB GYS1 GZMA GZMH GZMK GZMM H1-0 H1-10 H1-2 H1-3 H1-4 H1-5 H2AC19 H2AX H2AZ1 H2BC1 H3-3B H3-7 H3C12 H3C13 HADH HADHA HADHB HAGH HARS1 HBA2 HBB HCFC1 HCK HCLS1 HDAC1 HDAC3 HDGF HDGFL3 HDHD2 HDHD3 HDLBP HEBP1 HECTD3 HEXA HEXB HGS HIBADH HIBCH HINT2 HK1 HK3 HLA-A HLA-B HLA-C HLA-DMB HLA-DPA1 HLA-DRA HLA-DRB3 HLA-E HM13 HMGA1 HMGB1 HMGB2 HMGB3 HMGCL HMGN1 HMGN2 HMGN4 HMOX2 HNMT HNRNPA0 HNRNPA1 HNRNPA2B1 HNRNPA3 HNRNPAB HNRNPC HNRNPD HNRNPDL HNRNPF HNRNPH1 HNRNPH2 HNRNPH3 HNRNPK HNRNPL HNRNPM HNRNPR HNRNPU HNRNPUL1 HNRNPUL2 HOOK3 HP1BP3 HPCAL1 HPRT1 HPSE HSD17B10 HSD17B12 HSD17B4 HSDL2 HSP90AA1 HSP90AB1 HSP90B1 HSPA1B HSPA4 HSPA5 HSPA8 HSPA9 HSPB1 HSPD1 HSPE1 HSPH1 HTATSF1 HUWE1 HYOU1 IAH1 IARS1 IARS2 ICAM2 ICAM3 IDH1 IDH2 IDH3A IDH3G IFI16 IFI30 IFIT5 IFT27 IGBP1 IGF2R IK IKBIP IKBKE IKBKG IKZF1 IL16 ILF2 ILF3 ILK IMMT IMPDH2 INF2 INPP5B INPP5D INPPL1 INTS14 IPO5 IPO7 IPO9 IQGAP1 IQGAP2 IRF3 ISCU ISOC2 IST1 ITGA2 ITGA2B ITGA6 ITGAL ITGAM ITGAX ITGB1 ITGB2 ITGB3 ITGB7 ITPA ITPR1 IVD IWS1 KARS1 KCNAB2 KCTD12 KHDRBS1 KHSRP KIAA0513 KIF13B KIF2A KIF5B KLC1 KLHDC3 KPNA1 KPNB1 KRR1 KRT1 KTN1 LACTB LAGE3 LAMP1 LAMTOR1 LAMTOR2 LANCL1 LANCL2 LAP3 LARP7 LARS1 LASP1 LBR LCK LCP1 LCP2 LDHA LDHB LEMD2 LETM1 LGALS1 LGALS3 LGALSL LILRA2 LIMS1 LIPA LMAN1 LMAN2 LMNA LMNB1 LMNB2 LNPEP LOC102724023 LONP1 LPCAT1 LRBA LRCH3 LRCH4 LRP1 LRPPRC LRRC47 LRRC59 LRRFIP1 LRRFIP2 LSM2 LSM3 LSM7 LSM8 LSP1 LTA4H LTBP1 LUC7L2 LUC7L3 LY6G6F LYAR LYN LYPLA1 LYPLA2 LYSMD2 LYZ LZIC M6PR MACF1 MACROH2A1 MACROH2A2 MAGOHB MAN2B1 MANF MAP2K1 MAP2K2 MAP4 MAP4K1 MAP7D1 MAPK1 MAPK14 MAPK3 MAPRE1 MAPRE2 MARCKS MARS1 MAT2A MATR3 MAVS MBNL1 MCM2 MCM3 MCM5 MCTS1 MCU MDH1 MDH2 ME2 MEAF6 MECP2 MESD METAP1 MFAP1 MGLL MGMT MGST1 MGST3 MIA3 MICAL1 MICOS13 MIF MIOS MLEC MMAA MMRN1 MNDA MOB1B MOGS MPI MPIG6B MPO MPP1 MPST MRE11 MRI1 MRPL11 MRPL12 MRPL43 MRPL58 MRPS26 MRTO4 MSH2 MSN MT-ATP6 MT-CO2 MTA2 MTAP MTDH MTHFD1 MTPN MTREX MVP MX2 MYBBP1A MYCBP MYDGF MYG1 MYH9 MYL12B MYL6 MYL9 MYO18A MYO1F MYO1G MYO5A MYO9B NAA15 NAA50 NAAA NACA NAE1 NAGA NAGK NAMPT NANS NAP1L1 NAP1L4 NAPA NAPRT NARS1 NASP NAT10 NAXE NBAS NBEAL2 NCBP1 NCF2 NCF4 NCKAP1 NCKAP1L NCLN NCOA5 NCSTN NDRG1 NDUFA10 NDUFA5 NDUFA8 NDUFA9 NDUFAB1 NDUFB10 NDUFB11 NDUFB4 NDUFB9 NDUFS1 NDUFS2 NDUFS3 NDUFS4 NDUFS5 NDUFS7 NDUFS8 NDUFV1 NDUFV2 NEDD8 NEK7 NEK9 NELFA NENF NEXN NFKB1 NHERF1 NHLRC2 NHP2 NIBAN1 NID1 NIF3L1 NIFK NIPSNAP1 NIPSNAP2 NIPSNAP3A NIT1 NIT2 NLRX1 NME2 NMT1 NNT NOC2L NOLC1 NOMO2 NONO NOP2 NOP56 NOP58 NOP9 NOSIP NPC2 NPEPPS NPLOC4 NPM1 NQO2 NRBP1 NRDC NSF NSFL1C NSUN2 NT5C NT5C2 NT5DC1 NUBP1 NUCB1 NUCB2 NUCLEOLIN NUDC NUDT16L1 NUDT2 NUDT21 NUDT5 NUMA1 NUP107 NUP133 NUP153 NUP155 NUP160 NUP205 NUP210 NUP50 NUP62 NUP88 NUP93 NUP98 NUTF2 NXF1 OAS2 OGDH OGFR OLA1 OPA1 OPTN OR1M1 OSBP OSBPL8 OSTF1 OTUB1 OXCT1 OXSR1 P4HB PA2G4 PABPC1 PABPN1 PACS1 PACSIN2 PADI4 PAFAH1B1 PAFAH1B2 PAFAH1B3 PAICS PAIP1 PAK2 PAPSS1 PARK7 PARP1 PARVB PARVG PAXX PBDC1 PBRM1 PCBP1 PCBP2 PCBP3 PCK2 PCMT1 PCNA PCNP PDAP1 PDCD10 PDCD4 PDCD5 PDCD6 PDCD6IP PDE5A PDHA1 PDHB PDIA3 PDIA4 PDIA6 PDK3 PDLIM1 PDLIM5 PDPR PDS5A PDS5B PDXDC1 PDXK PEBP1 PECAM1 PEPD PF4 PF4V1 PFAS PFDN2 PFDN5 PFKL PFKP PFN1 PGAM1 PGD PGK1 PGK2 PGLS PGM1 PGM2 PGRMC1 PGRMC2 PHB1 PHB2 PHF5A PHF6 PHPT1 PHYKPL PICALM PIGS PIK3AP1 PIK3CD PIK3R1 PIP4K2A PIP4K2C PIP4P2 PITHD1 PITPNA PITPNB PITRM1 PKM PKN1 PLBD1 PLCB2 PLCG2 PLD3 PLEC PLEK PLEKHA2 PLEKHO2 PLIN3 PLOD3 PLP2 PLPBP PML PMM2 PMVK PNKP PNN PNP POLDIP3 POLR2A POLR2B POLR2E PPA1 PPA2 PPBP PPIA PPIB PPID PPIF PPIH PPIL1 PPIP5K2 PPM1A PPM1F PPP1CB PPP1CC PPP1R12A PPP1R18 PPP1R9B PPP2CA PPP2R1A PPP2R5A PPP2R5D PPP3CA PPP3R1 PPP6C PPP6R1 PPP6R3 PPT1 PPWD1 PRAM1 PRCP PRDX1 PRDX2 PRDX3 PRDX4 PRDX5 PRDX6 PREP PREX1 PRF1 PRKAA1 PRKAB1 PRKACA PRKAR1A PRKAR2A PRKAR2B PRKCA PRKCB PRKCD PRKCH PRKCSH PRKDC PRMT1 PROS1 PRP4K PRPF19 PRPF3 PRPF31 PRPF38B PRPF40A PRPF6 PRPF8 PRPSAP2 PRRC1 PRRC2C PRSS1 PRTN3 PRUNE1 PSAP PSD4 PSIP1 PSMA1 PSMA2 PSMA3 PSMA4 PSMA5 PSMA6 PSMA7 PSMB1 PSMB10 PSMB2 PSMB3 PSMB4 PSMB6 PSMB7 PSMB8 PSMB9 PSMC1 PSMC2 PSMC3 PSMC4 PSMC5 PSMC6 PSMD1 PSMD11 PSMD12 PSMD13 PSMD14 PSMD2 PSMD3 PSMD4 PSMD5 PSMD6 PSMD7 PSMD8 PSME1 PSME2 PSMF1 PSPC1 PSTPIP1 PSTPIP2 PTBP1 PTBP3 PTGES3 PTGS1 PTK2B PTMA PTP4A1 PTPA PTPN1 PTPN11 PTPN12 PTPN6 PTPRC PTPRJ PUF60 PURA PXN PYCARD PYGB PYGL QARS1 RAB10 RAB11B RAB14 RAB18 RAB1B RAB21 RAB22A RAB27A RAB27B RAB2A RAB32 RAB35 RAB3D RAB3GAP2 RAB5B RAB5C RAB6B RAB7A RABEP1 RABGGTA RABL6 RAC1 RAC2 RACK1 RAD21 RAD23A RAD23B RAD50 RAE1 RALA RALB RALY RAN RANBP1 RANBP2 RANBP3 RANGAP1 RAP1A RAP1B RAP1GAP2 RAP1GDS1 RAP2B RARS1 RASA3 RASAL3 RASGRP2 RASSF2 RBBP4 RBM10 RBM14 RBM25 RBM39 RBM4 RBM8A RBMX RCC1 RCC2 RCSD1 RDH11 RECQL RELA RER1 RGS10 RGS18 RGS19 RHOA RHOC RHOG RIN3 RIPK1 RIPOR2 RMDN3 RNASE2 RNASE3 RNASEH2A RNASEH2C RNASET2 RNF213 RNH1 RNPEP RNPS1 RO60 ROCK1 ROCK2 RP2 RPA1 RPA3 RPL10 RPL10A RPL11 RPL12 RPL13A RPL14 RPL15 RPL17 RPL18 RPL18A RPL23 RPL23A RPL24 RPL26 RPL27 RPL27A RPL28 RPL29 RPL3 RPL30 RPL31 RPL32 RPL36 RPL37A RPL38 RPL4 RPL5 RPL6 RPL7 RPL7A RPL8 RPLP0 RPLP1 RPLP2 RPN1 RPN2 RPRD1B RPS10 RPS11 RPS12 RPS13 RPS14 RPS15A RPS16 RPS17 RPS18 RPS19 RPS2 RPS20 RPS21 RPS23 RPS24 RPS25 RPS26 RPS27A RPS3 RPS3A RPS4X RPS5 RPS6 RPS6KA1 RPS6KA3 RPS7 RPS8 RPS9 RPSA RRBP1 RSL1D1 RSU1 RTCA RTCB RTN1 RTN4 RTRAF RUFY1 RUVBL1 RUVBL2 S100A10 S100A11 S100A12 S100A4 S100A6 S100A8 S100A9 SAE1 SAFB SAFB2 SAMD9 SAMHD1 SAMM50 SAP18 SAR1A SARNP SARS1 SARS2 SART1 SART3 SASH3 SBF1 SCAMP2 SCARB2 SCFD1 SCOC SCP2 SCPEP1 SCRN1 SCYL1 SDHA SDHB SEC11A SEC22B SEC23A SEC23B SEC23IP SEC24C SEC31A SEH1L SELENOF SELP SENP7 SEPHS1 SEPTIN1 SEPTIN11 SEPTIN2 SEPTIN5 SEPTIN6 SEPTIN7 SEPTIN9 SERBP1 SERPINB1 SERPINB6 SERPINB8 SERPINB9 SET SF1 SF3A1 SF3A2 SF3A3 SF3B1 SF3B2 SF3B3 SF3B6 SFPQ SFXN1 SFXN3 SH3BGRL SH3BGRL3 SH3BP1 SH3GL1 SH3GLB1 SH3GLB2 SH3KBP1 SHMT2 SIPA1 SIRPA SKAP2 SKIC8 SKP1 SLC25A1 SLC25A11 SLC25A12 SLC25A20 SLC25A24 SLC25A3 SLC25A5 SLC25A6 SLC2A3 SLC3A2 SLC44A2 SLFN5 SLK SLMAP SMAP2 SMARCA2 SMARCA5 SMARCB1 SMARCC2 SMARCE1 SMC1A SMC3 SMC6 SMCHD1 SMG6 SMG9 SMS SMU1 SNAP23 SNCA SND1 SNF8 SNRNP200 SNRNP40 SNRNP70 SNRPA SNRPA1 SNRPB SNRPC SNRPD1 SNRPD2 SNRPD3 SNRPE SNU13 SNW1 SNX1 SNX2 SNX27 SNX3 SNX5 SNX6 SOD1 SOD2 SON SORD SORL1 SORT1 SP100 SPARC SPATA13 SPCS2 SPN SPTAN1 SPTBN1 SQOR SRA1 SRC SRI SRP14 SRP54 SRP68 SRP72 SRP9 SRRM1 SRRM2 SRRT SRSF1 SRSF11 SRSF2 SRSF3 SRSF4 SRSF5 SRSF7 SRSF9 SSB SSBP1 SSBP3 SSR1 SSR4 SSRP1 ST13 STAG1 STAG2 STAT1 STAT2 STAT3 STAT5A STAT5B STAT6 STIM1 STING1 STIP1 STK10 STK24 STK26 STK38 STK39 STK4 STMN1 STOM STOML2 STRAP STRN STT3A STUB1 STX11 STX4 STX5 STX7 STXBP2 SUB1 SUCLA2 SUCLG1 SUCLG2 SUGT1 SULT1A1 SULT1A4 SUMO2 SUN2 SUPT16H SUPT5H SURF4 SWAP70 SYK SYMPK SYNCRIP SYNE1 SYNE2 SYPL1 SYTL4 TACC1 TAGLN2 TALDO1 TAOK1 TAOK3 TAP1 TAP2 TAPBP TARDBP TARS1 TARS3 TBC1D15 TBC1D17 TBC1D5 TBC1D9B TBCA TBCB TBCD TBXAS1 TCEA1 TCERG1 TCIRG1 TCL1A TCOF1 TCP1 TERF2IP TES TF TFAM TFG TGFB1 TGOLN2 THBS1 THEMIS2 THOC1 THRAP3 THUMPD1 THYN1 TIMM44 TIMM9 TIPRL TJP2 TKFC TKT TLN1 TM9SF2 TM9SF4 TMED10 TMED2 TMED4 TMEM109 TMEM43 TMLHE TMOD3 TMPO TMT1A TMX1 TMX4 TNPO1 TOM1 TOMM70 TOP1 TOP2B TOR1A TOR1AIP1 TPD52 TPD52L2 TPI1 TPM1 TPM2 TPM3 TPM4 TPP1 TPP2 TPR TPT1 TRA2A TRA2B TRAF3IP3 TRAFD1 TRAP1 TRAPPC1 TRAPPC3 TREML1 TRIM21 TRIM25 TRIM28 TRIR TRMT10C TRNT1 TSC22D4 TSLIG3B TSN TSNAX TST TSTD1 TUBA1C TUBA4A TUBA8 TUBAL3 TUBB TUBB1 TUBB3 TUBB4B TUBB6 TUBG1 TUFM TWF2 TXN TXNDC12 TXNDC17 TXNDC5 TXNL1 TXNRD1 TYMP U2AF1 U2AF2 UBA1 UBA2 UBA3 UBA6 UBA7 UBASH3B UBE2D3 UBE2I UBE2J1 UBE2K UBE2L3 UBE2M UBE2N UBE2O UBE2V1 UBE3A UBLCP1 UBQLN1 UBR4 UBTF UCHL3 UFD1 UFL1 UFM1 UGGT1 UGP2 UIMC1 UNC13D UNC45A UPF1 UPP1 UQCR10 UQCRB UQCRC1 UQCRC2 UQCRH UROD USO1 USP14 USP15 USP24 USP39 USP47 USP5 USP7 USP9X UTRN UXT VAMP8 VAPA VAPB VARS1 VASP VAT1 VAV1 VCL VCP VDAC1 VDAC2 VDAC3 VIM VPS11 VPS13C VPS16 VPS25 VPS26A VPS26B VPS29 VPS35 VPS4B VRK1 VSIR VWF WAPL WARS1 WAS WASF2 WASHC2A WASHC4 WASHC5 WBP11 WDR1 WDR18 WDR44 WDR5 WDR82 WNK1 XAB2 XPC XPNPEP1 XPO1 XPO4 XPO7 XRCC5 XRCC6 XRN2 YARS1 YBX1 YLPM1 YWHAB YWHAE YWHAG YWHAH YWHAQ YWHAZ YY1 ZAP70 ZC3H4 ZC3HAV1 ZFYVE1 ZMPSTE24 ZNF207 ZNF512 ZYX

Column: JMV-97-e70275-s003.xlsx-Supplementary_Mito_Proteome-Unnamed_1
Genes (243): ABCD3 ACAA2 ACAD8 ACADM ACADVL ACAT1 ACLY ACO2 ACOT13 ACOT9 ACSS1 AGK AIFM1 AK2 AK3 AKR7A2 ALDH2 ALDH3A2 ALDH6A1 ALDH9A1 APEX1 ARF5 ATAD3A ATP5F1A ATP5F1B ATP5F1C ATP5IF1 ATP5ME ATP5MF ATP5MG ATP5PB ATP5PD ATP5PF ATP5PO BAX BCAT2 BCKDHA C1QBP CASP3 CAT CHCHD3 CISD1 COASY COMT COQ9 COX20 COX4I1 COX5A COX5B COX6B1 COX7A2 COXFA4 CPT1A CRYZ CS CYB5R3 CYC1 CYCS DBI DECR1 DIABLO DLAT DLD DLST DNAJA3 DNM1L DTYMK DUT ECH1 ECHDC1 ECHS1 ECI1 ECI2 EPHX2 ETFA ETFB FASN FDPS FDXR FECH FH FIS1 GARS1 GCDH GLOD4 GLS GLUD1 GOT2 GPD2 GPX1 GPX4 GRHPR GSR GSTK1 GSTZ1 HADH HADHA HADHB HAGH HDHD3 HEBP1 HIBADH HIBCH HINT2 HMGCL HSD17B10 HSD17B4 HSDL2 HSPA9 HSPD1 HSPE1 IARS2 IDH2 IDH3A IDH3G IMMT ISCU ISOC2 IVD KARS1 LACTB LAP3 LDHB LETM1 LONP1 LRPPRC LYPLA1 MAVS MCU MDH2 ME2 MGST1 MGST3 MICOS13 MMAA MPST MRPL11 MRPL12 MRPL43 MRPL58 MRPS26 MT-ATP6 MT-CO2 NAXE NDUFA10 NDUFA5 NDUFA8 NDUFA9 NDUFAB1 NDUFB10 NDUFB11 NDUFB4 NDUFB9 NDUFS1 NDUFS2 NDUFS3 NDUFS4 NDUFS5 NDUFS7 NDUFS8 NDUFV1 NDUFV2 NIF3L1 NIPSNAP1 NIPSNAP2 NIPSNAP3A NIT1 NIT2 NLRX1 NNT NRDC NSUN2 NUDT2 NUDT5 OGDH OPA1 OXCT1 PAICS PARK7 PCK2 PDHA1 PDHB PDK3 PDPR PHB1 PHB2 PITRM1 PLPBP PPA2 PPIF PRDX2 PRDX3 PRDX4 PRDX5 PRDX6 PRKACA RMDN3 SAMM50 SARS2 SCP2 SDHA SDHB SFXN1 SFXN3 SHMT2 SLC25A1 SLC25A11 SLC25A12 SLC25A20 SLC25A24 SLC25A3 SLC25A5 SLC25A6 SND1 SOD1 SOD2 SQOR SSBP1 STOM STOML2 SUCLA2 SUCLG1 SUCLG2 TFAM TIMM44 TIMM9 TMLHE TOMM70 TRAP1 TRMT10C TRNT1 TST TSTD1 TUFM TXNRD1 UQCR10 UQCRB UQCRC1 UQCRC2 UQCRH VDAC1 VDAC2 VDAC3
